Paper: PMC7704686
Gene lists read by software from the paper's tables and supplementary files (Rummagene). Names were converted to human gene symbols, whatever the organism studied; row order is not kept.

Column: 41467_2020_Article_19791.nxml--Illumina_annotation
Caption: approaches identified 478 and 187 significant DMRs associated with AD Braak stage, respectively, with 14**3**  Top 20 most significant differentially methylated regions (DMRs) associated with Braak stage identified by both coMethDMR and comb-p in meta-analysisIllumina annotationMAMSTRHOXA3CDH9HOXA2SLC44A2CAMTA1HOXB7HOXB9NHSL1GCNT2SMURF1AZU1DENND1CATG16L2CTSZ
Genes (6): AGAP2 ARHGEF17 ATG16L2 HOXA3 HOXB9 MAMSTR

Column: 41467_2020_Article_19791.nxml--Unnamed_2
Genes (15): ATG16L2 AZU1 CAMTA1 CDH9 CTSZ DENND1C GCNT2 HOXA2 HOXA3 HOXB7 HOXB9 MAMSTR NHSL1 SLC44A2 SMURF1
